Paper: PMC12025273
Gene lists read by software from the paper's tables and supplementary files (Rummagene). Names were converted to human gene symbols, whatever the organism studied; row order is not kept.

Column: biomedicines-13-00938.nxml-Table_2-Driver_Gene
Genes (12): PRKACA SUMO2 JUN APP CUL3 UBC GRB2 ELAVL1 NRF1 FN1 YWHAZ TP53
